Paper: PMC12337651
Source: Rummagene, which extracts columns of genes from supplementary tables. Genes are given as human symbols even where the study used another organism, and not in the table's order.

Column: mmc1.pdf-7-Overlapping_Gene
Genes (10): TSNARE1, TP53, FAM90A1, CTNNA3, PRSS3, AQP7, KCNJ12, KRAS, ZNF717, EVA1C

Column: mmc1.pdf-8-LOC100240734
Genes (7): GRIP1, PLD5, SNTG2, MICA, ZNF717, MAP2K3, MAL

Column: mmc1.pdf-10-HLA-DRB5
Genes (10): SH2B1, MYT1L, KMT2C, CSMD1, KANSL1, PTPRN2, DLGAP2, TPTE, RPH3AL, PHF2

Column: mmc1.pdf-11-AHNAK2
Genes (11): TERT, ROBO2, RBFOX1, ARHGAP39, DLGAP2, ROBO1, ATP9A, CACNG7, DIP2C, DEFB109B, PTPRN2

Column: mmc1.pdf-12-Unnamed_0
Genes (8): DLGAP2, TPO, DPP6, INPP5A, ADGRB3, FLG2, PXDN, CNTNAP5

Column: mmc1.pdf-13-Overlapping_Gene
Genes (6): NR5A2, DNAH14, PROX1, MTAP, KLHL9, DCAF6

Column: mmc1.pdf-14-ZNF124
Genes (9): GEMIN7, NUCKS1, ZNF124, PROX1, EGLN1, RIOK3, LPGAT1, NR5A2, ADCY10

Column: mmc1.pdf-15-ZBED6
Genes (12): MDM4, SYMPK, LYPLAL1, NPC1, LPGAT1, ENAH, CABYR, DCAF6, EGLN1, MAP3K21, RELB, GPATCH2

Column: mmc1.pdf-16-LAMC1
Genes (14): LAMC1, NPC1, PVR, RABGAP1L, DCAF12, LIPH, STOML2, NECTIN2, NDOR1, SMAD4, MAP3K21, EGLN1, ENAH, RIOK3

Column: mmc1.pdf-17-TOR1AIP2
Genes (14): MTR, INTS11, LPGAT1, SDCCAG8, RABGAP1L, LIPH, TRAPPC9, CBLC, GALNT2, LAMC1, SMG7, CYSRT1, ELK4, TOMM40

Column: mmc1.pdf-18-TECPR1
Genes (10): FOXA3, RALGPS2, BHLHA15, MAPKAPK2, PHPT1, SS18, TRAPPC9, VTCN1, SKIL, SDCCAG8

Column: mmc1.pdf-19-COP1
Genes (9): GALNT2, EPS8, TOR4A, HGSNAT, BRI3, LCNL1, AGO2, RC3H1, MMP23B

Column: mmc1.pdf-20-SCARNA3
Genes (10): GALNT2, ASNS, AGO2, KIF26B, MTDH, RABGAP1L, TRAPPC9, ANGPTL1, PAK4, ZNF296

Column: mmc1.pdf-21-FAM20C
Genes (13): ZBED8L, ZKSCAN5, KRIT1, TMEM225B, TRRAP, SMURF1, ARPC1A, ENAH, RABGAP1L, ZNF394, FAM20C, ZNF655, PTCD1

Column: mmc1.pdf-22-TRAPPC9
Genes (11): ERBB2, ARPC1B, TRRAP, KLHL17, CBLC, KIF26B, TRAPPC9, KRIT1, ZSCAN25, VTCN1, CCT2

Column: mmc1.pdf-23-EPHB4
Genes (10): CLPTM1, PTK2, PEX1, PRKCI, RALGPS2, PAF1, WWP1, BAIAP2L1, PDAP1, C8G

Column: mmc1.pdf-24-SNORD175
Genes (14): ZBTB10, GPR52, ARPC1A, TRAPPC9, HOOK3, ANKIB1, CYP51A1, AZIN1, MYBL2, CDK12, ATP1B1, TRRAP, GIGYF1, PLAC9

Column: mmc1.pdf-25-TNFRSF18
Genes (11): LMTK2, SMYD3, ABCA2, KIF26B, PLXNA2, TCAP, EPS8, CATSPERG, OBSCN, CYRIB, AGO2

Column: mmc1.pdf-26-BTBD2
Genes (14): UCK2, GATAD1, PRRC2C, BMP7, HNF4G, LIPH, CCNL1, TRAPPC9, ACTN4, TRIM28, SUPT5H, CSPP1, ZNF704, ATP1B1

Column: mmc1.pdf-27-Unnamed_0
Genes (11): ZFP36, EIF3K, POP7, WWP1, SLC30A10, OBSCN, SMYD3, STARD3, SPIDR, MORN1, ZNF334

Column: mmc1.pdf-28-Unnamed_0
Genes (6): KIF26B, MRPS28, CPNE3, NEK7, SMYD3, UBE2V2

Column: mmc1.pdf-35-Overlapping_Gene
Genes (12): TECPR1, NDOR1, RIOK3, PHPT1, CABYR, NPC1, SMAD4, BHLHA15, KLHL9, CYSRT1, MTAP, INTS11

Column: mmc1.pdf-36-SS18
Genes (12): BRI3, ZNF394, LCNL1, ZBED8L, MMP23B, TOR4A, SMURF1, PTCD1, ASNS, ZNF655, TRRAP, ZKSCAN5

Column: mmc1.pdf-37-TMEM225B
Genes (13): KLHL17, LMTK2, ARPC1B, GIGYF1, ARPC1A, C8G, TNFRSF18, BAIAP2L1, EPHB4, PDAP1, ABCA2, BTBD2, ZSCAN25
